Paper: PMC11230994
Source: Rummagene, which extracts columns of genes from supplementary tables. Genes are given as human symbols even where the study used another organism, and not in the table's order.

Column: 432_2024_5850_MOESM1_ESM.xlsx-Appendix1_1_TSO_500_genes-Hugo_Symbol
Genes (517): ABL1, ABL2, ABRAXAS1, ACVR1, ACVR1B, ADGRA2, AKT1, AKT2, AKT3, ALK, ALOX12B, AMER1, ANKRD11, ANKRD26, APC, AR, ARAF, ARFRP1, ARID1A, ARID1B, ARID2, ARID5B, ASXL1, ASXL2, ATM, ATR, ATRX, AURKA, AURKB, AXIN1, AXIN2, AXL, B2M, BAP1, BARD1, BBC3, BCL10, BCL2, BCL2L1, BCL2L11, BCL2L2, BCL6, BCOR, BCORL1, BCR, BIRC3, BLM, BMPR1A, BRAF, BRCA1, BRCA2, BRD4, BRIP1, BTG1, BTK, CALR, CARD11, CASP8, CBFB, CBL, CCN6, CCND1, CCND2, CCND3, CCNE1, CD274, CD276, CD74, CD79A, CD79B, CDC73, CDH1, CDK12, CDK4, CDK6, CDK8, CDKN1A, CDKN1B, CDKN2A, CDKN2B, CDKN2C, CEBPA, CENPA, CHD2, CHD4, CHEK1, CHEK2, CIC, COP1, CREBBP, CRKL, CRLF2, CSF1R, CSF3R, CSNK1A1, CTCF, CTLA4, CTNNA1, CTNNB1, CUL3, CUX1, CXCR4, CYLD, DAXX, DCUN1D1, DDR2, DDX41, DHX15, DICER1, DIS3, DNAJB1, DNMT1, DNMT3A, DNMT3B, DOT1L, E2F3, EED, EGFL7, EGFR, EIF1AX, EIF4A2, EIF4E, ELOC, EML4, EMSY, EP300, EPCAM, EPHA3, EPHA5, EPHA7, EPHB1, ERBB2, ERBB3, ERBB4, ERCC1, ERCC2, ERCC3, ERCC4, ERCC5, ERG, ERRFI1, ESR1, ETS1, ETV1, ETV4, ETV5, ETV6, EWSR1, EZH2, FANCA, FANCC, FANCD2, FANCE, FANCF, FANCG, FANCI, FANCL, FAS, FAT1, FBXW7, FGF1, FGF10, FGF14, FGF19, FGF2, FGF23, FGF3, FGF4, FGF5, FGF6, FGF7, FGF8, FGF9, FGFR1, FGFR2, FGFR3, FGFR4, FH, FLCN, FLI1, FLT1, FLT3, FLT4, FOXA1, FOXL2, FOXO1, FOXP1, FRS2, FUBP1, FYN, GABRA6, GATA1, GATA2, GATA3, GATA4, GATA6, GEN1, GID4, GLI1, GNA11, GNA13, GNAQ, GNAS, GPS2, GREM1, GRIN2A, GRM3, GSK3B, H1-2, H2BC5, H3-3A, H3-3B, H3-4, H3-5, H3C1, H3C10, H3C11, H3C12, H3C13, H3C14, H3C15, H3C2, H3C3, H3C4, H3C6, H3C7, H3C8, HGF, HNF1A, HNRNPK, HOXB13, HRAS, HSD3B1, HSP90AA1, ICOSLG, ID3, IDH1, IDH2, IFNGR1, IGF1, IGF1R, IGF2, IKBKE, IKZF1, IL10, IL7R, INHA, INHBA, INPP4A, INPP4B, INSR, IRF2, IRF4, IRS1, IRS2, JAK1, JAK2, JAK3, JUN, KAT6A, KDM5A, KDM5C, KDM6A, KDR, KEAP1, KEL, KIF5B, KIT, KLF4, KLHL6, KMT2A, KMT2B, KMT2C, KMT2D, KRAS, LAMP1, LATS1, LATS2, LMO1, LRP1B, LYN, LZTR1, MAGI2, MALT1, MAP2K1, MAP2K2, MAP2K4, MAP3K1, MAP3K13, MAP3K14, MAP3K4, MAPK1, MAPK3, MAX, MCL1, MDC1, MDM2, MDM4, MED12, MEF2B, MEN1, MET, MGA, MITF, MLH1, MLLT3, MPL, MRE11, MSH2, MSH3, MSH6, MST1, MST1R, MTOR, MUTYH, MYB, MYC, MYCL, MYCN, MYD88, MYOD1, NAB2, NBN, NCOA3, NCOR1, NEGR1, NF1, NF2, NFE2L2, NFKBIA, NOTCH1, NOTCH2, NOTCH3, NOTCH4, NPM1, NRAS, NRG1, NSD1, NTRK1, NTRK2, NTRK3, NUP93, NUTM1, PAK1, PAK3, PAK5, PALB2, PARP1, PAX3, PAX5, PAX7, PAX8, PBRM1, PDCD1, PDCD1LG2, PDGFRA, PDGFRB, PDK1, PDPK1, PGR, PHF6, PHOX2B, PIK3C2B, PIK3C2G, PIK3C3, PIK3CA, PIK3CB, PIK3CD, PIK3CG, PIK3R1, PIK3R2, PIK3R3, PIM1, PLCG2, PLK2, PMAIP1, PMS1, PMS2, PNRC1, POLD1, POLE, PPARG, PPM1D, PPP2R1A, PPP2R2A, PPP6C, PRDM1, PREX2, PRKAR1A, PRKCI, PRKDC, PRKN, PRSS8, PTCH1, PTEN, PTPN11, PTPRD, PTPRS, PTPRT, QKI, RAB35, RAC1, RAD21, RAD50, RAD51, RAD51B, RAD51C, RAD51D, RAD52, RAD54L, RAF1, RANBP2, RARA, RASA1, RB1, RBM10, RECQL4, REL, RET, RHEB, RHOA, RICTOR, RIT1, RNF43, ROS1, RPS6KA4, RPS6KB1, RPS6KB2, RPTOR, RUNX1, RUNX1T1, RYBP, SDHA, SDHAF2, SDHB, SDHC, SDHD, SETBP1, SETD2, SF3B1, SH2B3, SH2D1A, SHQ1, SLIT2, SLX4, SMAD2, SMAD3, SMAD4, SMARCA4, SMARCB1, SMARCD1, SMC1A, SMC3, SMO, SNCAIP, SOCS1, SOX10, SOX17, SOX2, SOX9, SPEN, SPOP, SPTA1, SRC, SRSF2, STAG1, STAG2, STAT3, STAT4, STAT5A, STAT5B, STK11, STK40, SUFU, SUZ12, SYK, TAF1, TBX3, TCF3, TCF7L2, TENT5C, TERT, TET1, TET2, TFE3, TFRC, TGFBR1, TGFBR2, TMEM127, TMPRSS2, TNFAIP3, TNFRSF14, TOP1, TOP2A, TP53, TP63, TRAF2, TRAF7, TSC1, TSC2, TSHR, U2AF1, VEGFA, VHL, VTCN1, WT1, XIAP, XPO1, XRCC2, YAP1, YES1, ZBTB2, ZBTB7A, ZFHX3, ZNF217, ZNF703, ZRSR2

Column: 432_2024_5850_MOESM1_ESM.xlsx-Appendix1_2_DDR_genes-Hugo_Symbol
Genes (83): ABRAXAS1, ARID1A, ATM, ATR, BABAM1, BABAM2, BARD1, BLM, BRCA1, BRCA2, BRCC3, BRIP1, CDK7, CETN2, CHEK2, CUL4A, CUL4B, DDB1, DDB2, DNA2, EME1, EME2, EPCAM, ERCC1, ERCC2, ERCC3, ERCC4, ERCC5, ERCC6, ERCC8, EXO1, FANCA, FANCB, FANCC, FANCD2, FANCE, FANCF, FANCG, FANCI, FANCL, FANCM, GEN1, GTF2H1, GTF2H2, GTF2H3, GTF2H4, GTF2H5, KDM6A, LIG1, MLH1, MMS19, MNAT1, MRE11, MSH2, MSH6, MUS81, NBN, PALB2, PMS2, RAD23A, RAD23B, RAD50, RAD51, RAD51B, RAD51C, RAD51D, RAD52, RAD54B, RAD54L, RB1, RBBP8, RPA1, SEM1, SLX1A, SLX1B, SLX4, TOP3A, TP53, UVSSA, XPA, XPC, XRCC2, XRCC3

Column: 432_2024_5850_MOESM2_ESM.xlsx-TCGA-cohort-Hugo_Symbol
Genes (29): AKT1, ARID1A, ATM, ATR, BRCA1, BRCA2, BRIP1, CDK12, CDKN2A, CHEK2, ERBB2, ERCC2, FGFR2, FGFR3, HRAS, IDH1, KDM6A, KRAS, MTOR, NBN, NF1, NRAS, PALB2, PIK3CA, PTEN, RAD51C, TP53, TSC1, TSC2

Column: 432_2024_5850_MOESM2_ESM.xlsx-Phase1_cohort-Hugo_Symbol
Genes (13): ARID1A, BRAF, BRCA1, EGFR, ERBB2, FANCA, FGFR3, KDM6A, NBN, PIK3CA, RET, TSC1, TSC2
